Gene lists read by software from the paper's tables and supplementary files (Rummagene). Names were converted to human gene symbols, whatever the organism studied; row order is not kept.

Genes (22): ST13 HSPA5 STMN1 CAPZB PCNA APRT ANXA3 PGAM1 PARK7 CCT2 PRDX1 TAGLN2 VIM PGK1 HSPD1 CNN2 AHSA1 NPM1 GAPDH HSPA8 ACTG1 HSP90B1
Column: main.nxml--Gene_Symbol
Caption: GAPDH, and NECs were used for calibration. Primers for selected proteins are listed in **Table 2**  Primers for real-time RT-PCR amplificationGAPDHHSPD1HSPA5AHSA1APRTANXA3CNN2HSP90B1CAPZBHSPA8ST13NPM1PRDX1PGK1PGAM1PCNAPARK7PKM1STMN1CCT2TAGLN2VIMATP5α1ACTG1

Paper: PMC4818351
